Source: Rummagene, which extracts columns of genes from supplementary tables. Genes are given as human symbols even where the study used another organism, and not in the table's order.

Genes (8): ARID1B, C1GALT1, CAMK2D, CDH13, CSMD1, KDM2B, NECTIN2, SLAMF7
Column: v1.xml-Table_2-Nearest_Gene

Paper: PMC6898742
